Paper: PMC7522666
Gene lists read by software from the paper's tables and supplementary files (Rummagene). Names were converted to human gene symbols, whatever the organism studied; row order is not kept.

Column: v1.xml-Table_2-Chemokine_Ligands
Genes (21): IL2 TSLP IL5 IL18 IL10 CCL2 TNFSF14 IL6 TNFRSF9 CCL20 CCL28 CXCL11 TNF CCL7 CCL13 IL17A IL4 IL7 CXCL9 IL13 CD40

Column: v1.xml-Table_3-Unnamed_0
Genes (5): CCL25 CCL11 CCL19 IL6 CDCP1
